Gene lists read by software from the paper's tables and supplementary files (Rummagene). Names were converted to human gene symbols, whatever the organism studied; row order is not kept.

Genes (45): ABCB6, ACACB, ACADVL, AKAP1, ARMCX1, ARMCX3, ARMCX6, ATP5F1B, ATP5MC2, BCL2A1, BCL2L13, CASP8, CEBPZOS, COX14, CYP27B1, DMPK, EPHA4, GPAT2, KMO, LPIN1, MFN2, MIEF1, MLXIP, MT-ND1, MT-ND3, MTARC2, MTX2, MTX3, NDUFA13, NDUFA9, NIPSNAP2, PGAM5, PHB2, PINK1, PPP1CC, RAB32, SH3GLB1, SLC11A2, SLC27A3, STARD7, STING1, TIGAR, TMEM135, TOMM22, TSPO
Column: 13023_2021_1904_MOESM4_ESM.xlsx-Mitochondrial-hgnc_symbol
Caption: were over-represented in the DE genes list. The mitochondrial part was also over-represented with **4**  Additional file 4: Table S2 List of Mitochondrial, RNA-related and ribosome-related differentially expressed genes

Genes (43): ABCB6, ACACB, ACADVL, AKAP1, ARMCX1, ARMCX3, ARMCX6, ATP5F1B, ATP5MC2, BCL2A1, BCL2L13, CASP8, CEBPZOS, COX14, CYP27B1, DMPK, EPHA4, GPAT2, KMO, LPIN1, MFN2, MIEF1, MLXIP, MTARC2, MTX2, MTX3, NDUFA13, NDUFA9, NIPSNAP2, PGAM5, PHB2, PINK1, PPP1CC, RAB32, SH3GLB1, SLC11A2, SLC27A3, STARD7, STING1, TIGAR, TMEM135, TOMM22, TSPO
Column: 13023_2021_1904_MOESM4_ESM.xlsx-Mitochondrial-ensembl_gene_id

Genes (202): AATF, AGFG1, AKAP1, ARHGEF1, ATXN1, BCCIP, BMS1, BRIX1, BTF3, C1D, C2orf15, CCAR2, CCDC124, CCDC59, CCNL1, CCT3, CEBPZ, CHERP, COA1, CPSF6, CS, CSRP1, CSTF2, DDX1, DDX10, DDX23, DDX39A, DDX3Y, DDX49, DDX54, DDX55, DDX60L, DHX16, DHX30, DHX37, DHX9, DKC1, DNTTIP2, DUS3L, DUSP14, EIF1AY, EIF3A, EIF4B, ELAPOR1, ELAVL2, ENDOU, ERAL1, FASTK, FKBP4, FLNB, GNL2, GRWD1, GTF3A, GTPBP4, H4C16, HDGF, HELB, HNRNPA0, HNRNPA1, HNRNPAB, HNRNPC, HNRNPM, HNRNPU, HSPB1, HSPD1, HTATSF1, IGF2BP1, ISG20L2, KDM2B, KHDRBS1, KPNA2, KRI1, KRR1, LARP4, LAS1L, LIN28B, LLPH, LRRC59, MACF1, MAGOHB, MAPRE1, MAZ, MBNL2, METAP2, MRPL15, MRPL20, MRPL42, MRPS12, MRPS35, MRPS5, MTREX, NAP1L1, NHP2, NKRF, NLRP11, NOC2L, NOC4L, NOCT, NOL10, NOP2, NOP58, NOP9, NUCLEOLIN, NUFIP1, NXF3, PA2G4, PCBP1, PCBP2, PCBP4, PEBP1, PELP1, PES1, PHF5A, PNISR, PNO1, POLR1G, POLR2A, POLR2F, POLR2J, POP5, PPHLN1, PPIG, PPP1CC, PPP1R8, PRMT1, PRPF39, PRRC2A, PTBP1, PUF60, PUS1, PUS7L, RADX, RAN, RANBP2, RBBP7, RBFOX3, RBM14, RBM19, RBM42, RBMS3, RBMX, RCL1, RIDA, RNPS1, RPL11, RPL17, RPL38, RPL41, RPL6, RPS4Y1, RPUSD4, RRP7A, RRP8, RRP9, RRS1, RSL1D1, RSRC2, RTCB, SAFB, SAFB2, SAP18, SARNP, SCAF11, SF3B4, SMARCA4, SMARCE1, SNRPD3, SNRPF, SRFBP1, SRRT, STAU2, STIP1, STRAP, SUMO2, TARBP2, TBCA, TCERG1, TERT, TIMM50, TRIM28, TRIM71, TRMT6, TSFM, TSN, UBE2N, UBTF, USO1, UTP20, UTP6, WBP11, WDR3, WDR43, WDR46, WT1, XIRP1, YARS2, ZC3H11A, ZCCHC7, ZFR, ZNF326, ZNF385C, ZNF638
Column: 13023_2021_1904_MOESM4_ESM.xlsx-RNA_related-hgnc_symbol

Genes (200): AATF, AGFG1, AKAP1, ARHGEF1, ATXN1, BCCIP, BMS1, BRIX1, BTF3, C1D, C2orf15, CCAR2, CCDC124, CCDC59, CCNL1, CCT3, CEBPZ, CHERP, COA1, CPSF6, CS, CSRP1, CSTF2, DDX1, DDX10, DDX23, DDX39A, DDX3Y, DDX49, DDX54, DDX55, DDX60L, DHX30, DHX37, DHX9, DKC1, DNTTIP2, DUS3L, DUSP14, EIF1AY, EIF3A, EIF4B, ELAPOR1, ELAVL2, ENDOU, ERAL1, FASTK, FKBP4, FLNB, GNL2, GRWD1, GTF3A, GTPBP4, H4C16, HDGF, HELB, HNRNPA0, HNRNPA1, HNRNPAB, HNRNPC, HNRNPM, HNRNPU, HSPB1, HSPD1, HTATSF1, IGF2BP1, ISG20L2, KDM2B, KHDRBS1, KPNA2, KRI1, KRR1, LARP4, LAS1L, LIN28B, LLPH, LRRC59, MACF1, MAGOHB, MAPRE1, MAZ, MBNL2, METAP2, MRPL15, MRPL20, MRPL42, MRPS12, MRPS35, MRPS5, MTREX, NAP1L1, NHP2, NKRF, NLRP11, NOC2L, NOC4L, NOCT, NOL10, NOP2, NOP58, NOP9, NUCLEOLIN, NUFIP1, NXF3, PA2G4, PCBP1, PCBP2, PCBP4, PEBP1, PELP1, PES1, PHF5A, PNISR, PNO1, POLR1G, POLR2A, POLR2F, POLR2J, POP5, PPHLN1, PPIG, PPP1CC, PPP1R8, PRMT1, PRPF39, PRRC2A, PTBP1, PUF60, PUS1, PUS7L, RADX, RAN, RANBP2, RBBP7, RBFOX3, RBM14, RBM19, RBM42, RBMS3, RBMX, RCL1, RIDA, RNPS1, RPL11, RPL17, RPL38, RPL41, RPL6, RPS4Y1, RPUSD4, RRP7A, RRP8, RRP9, RRS1, RSL1D1, RSRC2, RTCB, SAFB, SAFB2, SAP18, SARNP, SCAF11, SF3B4, SMARCA4, SMARCE1, SNRPD3, SNRPF, SRFBP1, SRRT, STAU2, STIP1, STRAP, SUMO2, TARBP2, TBCA, TCERG1, TERT, TIMM50, TRIM28, TRIM71, TRMT6, TSFM, TSN, UBE2N, UBTF, USO1, UTP20, UTP6, WBP11, WDR3, WDR43, WT1, XIRP1, YARS2, ZC3H11A, ZCCHC7, ZFR, ZNF326, ZNF385C, ZNF638
Column: 13023_2021_1904_MOESM4_ESM.xlsx-RNA_related-ensembl_gene_id

Genes (125): AATF, ACADVL, AGPS, ATF6B, ATXN1, BMS1, BRIX1, C1D, CCT5, CPS1, CPSF6, CRBN, DDX1, DDX10, DDX23, DDX39A, DDX49, DDX54, DDX55, DHX30, DHX37, DHX9, DKC1, DNTTIP1, DNTTIP2, E2F5, EIF3A, ENC1, ERAL1, ETV6, FAM193B, FGFR1, GNL2, GRWD1, GTF3A, GTPBP4, HNRNPA1, HNRNPAB, HNRNPM, HNRNPU, IGF2BP1, IMP4, ISG20L2, ITPR1, JPT1, KDM2B, KRI1, KRR1, LAS1L, LDOC1, LIN28B, LLPH, MACROD2, MRM2, MTREX, MTUS1, MTX2, MXI1, NHP2, NKRF, NOC2L, NOC4L, NOL10, NOP2, NOP58, NUCLEOLIN, NUFIP1, NUP62, PA2G4, PAFAH1B2, PELP1, PES1, PINX1, PNKP, PNO1, POLR1B, POLR1F, POLR1G, POLR3K, POP5, PPP1CC, PTBP1, PWP1, RAN, RBM14, RBM19, RBMX, RCL1, RPL11, RRP15, RRP7A, RRP8, RRP9, RRS1, RSL1D1, SAPCD2, SCAF11, SETMAR, SLC14A1, SMARCA4, SNX15, SPIN1, SRFBP1, STAU2, SURF2, TBCA, TERF1, TERT, TOP2B, TRMT112, TSEN54, UBTF, UTP20, UTP6, VCX3A, VRK3, WASHC2C, WBP11, WDFY3, WDR3, WDR43, WDR46, WT1, ZCCHC7, ZNF593
Column: 13023_2021_1904_MOESM4_ESM.xlsx-Ribosome_related-hgnc_symbol

Genes (123): AATF, ACADVL, AGPS, ATXN1, BMS1, BRIX1, C1D, CCT5, CPS1, CPSF6, CRBN, DDX1, DDX10, DDX23, DDX39A, DDX49, DDX54, DDX55, DHX30, DHX37, DHX9, DKC1, DNTTIP1, DNTTIP2, E2F5, EIF3A, ENC1, ERAL1, ETV6, FAM193B, FGFR1, GNL2, GRWD1, GTF3A, GTPBP4, HNRNPA1, HNRNPAB, HNRNPM, HNRNPU, IGF2BP1, IMP4, ISG20L2, ITPR1, JPT1, KDM2B, KRI1, KRR1, LAS1L, LDOC1, LIN28B, LLPH, MACROD2, MRM2, MTREX, MTUS1, MTX2, MXI1, NHP2, NKRF, NOC2L, NOC4L, NOL10, NOP2, NOP58, NUCLEOLIN, NUFIP1, NUP62, PA2G4, PAFAH1B2, PELP1, PES1, PINX1, PNKP, PNO1, POLR1B, POLR1F, POLR1G, POLR3K, POP5, PPP1CC, PTBP1, PWP1, RAN, RBM14, RBM19, RBMX, RCL1, RPL11, RRP15, RRP7A, RRP8, RRP9, RRS1, RSL1D1, SAPCD2, SCAF11, SETMAR, SLC14A1, SMARCA4, SNX15, SPIN1, SRFBP1, STAU2, SURF2, TBCA, TERF1, TERT, TOP2B, TRMT112, TSEN54, UBTF, UTP20, UTP6, VCX3A, VRK3, WASHC2C, WBP11, WDFY3, WDR3, WDR43, WT1, ZCCHC7, ZNF593
Column: 13023_2021_1904_MOESM4_ESM.xlsx-Ribosome_related-ensembl_gene_id

Paper: PMC8237493 (part 2 of 2)
